Paper: PMC12634599
Gene lists read by software from the paper's tables and supplementary files (Rummagene). Names were converted to human gene symbols, whatever the organism studied; row order is not kept.

Column: fcimb-15-1667268.nxml-Table_3-Gene
Genes (6): CMAS, GNE, MUC2, MUC5AC, NANS, TBP
